Paper: PMC13534285
Source: Rummagene, which extracts columns of genes from supplementary tables. Genes are given as human symbols even where the study used another organism, and not in the table's order.

Column: Supplemental_Figures.pdf-7-ATAC-seq
Genes (11): ETV4 MYC KDM1A CTCF SIN3A RARA JUN SOX17 FOXA1 MAX TAF1
